Paper: PMC10680040
Gene lists read by software from the paper's tables and supplementary files (Rummagene). Names were converted to human gene symbols, whatever the organism studied; row order is not kept.

Column: v1.xml-TABLE_2-Blood_group_system
Genes (6): BCAM, CR1, ERMAP, RHAG, SEMA7A, SLC4A1
